Paper: PMC10264349
Source: Rummagene, which extracts columns of genes from supplementary tables. Genes are given as human symbols even where the study used another organism, and not in the table's order.

Column: 42003_2023_5011_MOESM5_ESM.xlsx-Clusters-gene
Caption: differentially expressed genes (DEGs) in FAPs, mesothelial, endothelial, and immune cells, respectively (Supplementary Data **3**)  Supplementary Data 3
Genes (388): ABCA10, ABCA6, ABCA8, ABLIM1, ACKR3, ACSL4, ACTB, ACTG1, ADAMTS1, ADAMTS16, ADAMTS4, ADAMTS5, ADAMTSL4, ADD3, ADH1B, ADI1, ADIRF, ADM, AEBP1, AHNAK, AKAP12, ALDH1A3, ALKAL2, ANTXR1, ANXA2, APOD, APOE, APP, ARC, ARHGAP29, ARID5B, ARL4D, ARL6IP5, ASPN, ATP13A3, ATP1B3, B2M, B4GALT1, BASP1, BGN, BTG2, BTG3, C11orf96, C12orf75, C17orf58, C1QTNF1, C1QTNF3, C1QTNF4, C1R, C7, CADM3, CAV1, CCDC71L, CCDC80, CCL2, CCN5, CCNL1, CD24, CD248, CD34, CD44, CD55, CD9, CD99, CDC42EP4, CDH13, CDKN1A, CEBPB, CEBPD, CFH, CH25H, CHD1, CITED2, CLEC3B, CLIC1, CLU, CNTN4, COL14A1, COL15A1, COL1A1, COL1A2, COL3A1, COL4A1, COMP, CPE, CREB5, CREM, CRISPLD2, CSF1, CST3, CTHRC1, CTSC, CTSD, CTSH, CTSK, CTSL, CXCL12, CXCL14, CXCL2, CXCL3, CXCL8, CYCS, CYP4B1, DBN1, DCN, DDAH2, DDIT4, DDX21, DDX5, DEFB1, DEPP1, DKK1, DKK3, DNAJA1, DNAJB1, DPT, DST, DUSP1, ECM1, EDNRB, EFHD1, EGR1, EGR3, EIF1B, EIF4A1, EIF4A3, ELL2, ELOC, EMB, EMILIN2, EMP1, EMP3, ERRFI1, F10, FABP4, FBLN1, FBN1, FGF7, FGL2, FIBIN, FILIP1, FLRT2, FMO2, FN1, FOSL2, FST, FSTL1, GADD45B, GADD45G, GALNT15, GAPDH, GAS7, GEM, GFPT2, GPC3, GPRC5A, GPX3, GPX4, GSN, H3-3B, HAS1, HLA-B, HLA-C, HNRNPAB, HNRNPU, HSD3B7, HSP90AA1, HSPA1A, HSPA1B, HSPA8, HSPB1, HSPD1, HSPE1, HTRA1, HTRA3, ICAM1, ID2, IER2, IER3, IFI16, IFI27, IFITM2, IGF1, IGFBP2, IGFBP3, IGFBP5, IGFBP6, IGFBP7, IL1R1, IL6, IRF1, IRF2BP2, ITGA11, JUNB, KCNAB1, KDM6B, KIAA0040, KLF2, KLF4, KLF9, LAPTM4A, LARP4, LDHA, LGALS1, LHFPL6, LIMA1, LITAF, LMNA, LOXL1, LRRC17, LTBP1, LTBP4, LUM, MAFF, MAP1B, MARCKS, MAT2A, MCL1, MEDAG, METRNL, MFAP4, MFAP5, MGP, MIDN, MT-ATP6, MT-CO1, MT-CO3, MT-CYB, MT-ND1, MT-ND4, MT-ND5, MT1A, MT1E, MT1G, MT1M, MT1X, MT2A, MYC, MYL6, MYOC, NABP1, NAMPT, NBL1, NFIL3, NFKBIA, NFKBIZ, NNMT, NOLC1, NOP16, NOVA1, NPM1, NQO1, NR4A1, NR4A3, NTM, NUCLEOLIN, OGN, OLFML2A, OSMR, OSR2, PCOLCE2, PDE4D, PDK4, PFDN2, PGAP1, PI16, PIK3R1, PIM1, PIM3, PLA2G2A, PLAC9, PLAU, PLAUR, PLIN2, PLPP3, PLXDC2, PNRC1, POSTN, PPA1, PPIC, PPP1R14B, PRDX6, PRG4, PROCR, PRSS23, PTGDS, PTGIS, PTGS2, PTHLH, PTMA, PTN, PTX3, RAB32, RAMP2, RAN, RAP1B, RARRES1, RASD1, RDH10, REL, REXO2, RGCC, RGS2, RHOA, RND3, RPL34, RPL37, RPL39, RPS28, RSPO3, RTN4, S100A10, S100A11, S100A16, S100A4, S100A6, SAT1, SCARA5, SDCBP, SELENOP, SEMA3C, SERPINE1, SERPINF1, SFPQ, SFRP2, SFRP4, SH3BGRL3, SLC19A2, SLC2A3, SLC39A14, SLPI, SMIM14, SMURF2, SOCS3, SOD2, SPARC, SPARCL1, SPOCK1, SPRYD3, SPSB1, SRGN, SRPX, SRSF3, SRSF7, STAT3, STEAP4, STOM, SULF1, SVEP1, TAGLN2, TENT5A, TGFBR3, THBD, THBS1, THBS2, THY1, TIMP1, TIMP2, TIPARP, TMSB4X, TNFAIP2, TNFAIP6, TNXB, TOP1, TPM1, TPPP3, TRIB1, TRIO, TUBA1A, TXNIP, UAP1, UBC, UGCG, UGDH, VASN, VCAN, VEGFA, VEGFD, VMP1, VSIR, WNT2B, WTAP, YBX3, YWHAH, ZFP36, ZFP36L1, ZFP36L2, ZNF331

Column: 42003_2023_5011_MOESM3_ESM.xlsx-Human_Clusters-gene
Caption: fat samples from a small number of lean subjects and subjects with obesity (Table **1**)  Supplementary Data 1
Genes (960): A2M, AADAC, ABCA10, ABCA6, ABCA8, ABCA9, ABI3BP, ABLIM1, ABLIM3, ACACB, ACKR3, ACSL1, ACSL4, ACTA2, ACTG1, ACTN4, ADAMTS1, ADAMTS4, ADAMTS5, ADAMTS9, ADAMTSL3, ADD3, ADGRE5, ADGRF5, ADGRL4, ADH1B, ADH5, ADIRF, ADM, AEBP1, AGTR1, AHR, AIF1, AIF1L, AKAP12, AKAP13, AKNA, AKR1C1, ALDH1A1, ALDH1A2, ALDH1A3, ALKAL2, ALOX15, ALOX5AP, ANGPTL2, ANGPTL7, ANK2, ANKRD29, ANTXR2, ANXA2, ANXA3, ANXA8, AOX1, APOD, APOE, APOLD1, APP, AQP1, AREG, ARHGAP29, ARHGDIB, ARHGEF7, ARID5B, ARL4C, ARPC2, ARPC3, ASPH, ASPHD1, ASPN, ATOH8, ATP1B1, ATP2B4, ATP5F1E, ATP5PF, AXL, B2M, BCAM, BCHE, BCL2A1, BEX3, BICC1, BIRC3, BNC1, BOC, BSG, BST2, BTG1, BTNL9, C11orf96, C17orf58, C19orf33, C1QA, C1QB, C1QC, C1QTNF3, C1R, C1S, C1orf162, C1orf21, C3, C5AR1, C7, CA4, CALB2, CALD1, CALM1, CALU, CAMK2N1, CAV1, CAV2, CAVIN1, CAVIN2, CAVIN3, CCDC71L, CCDC80, CCDC85B, CCL14, CCL2, CCL3, CCL3L1, CCL4, CCL4L2, CCL5, CCN1, CCN2, CCN5, CCNH, CCNYL1, CD14, CD151, CD163, CD2, CD200, CD247, CD248, CD300LG, CD302, CD320, CD34, CD36, CD37, CD3D, CD3E, CD3G, CD44, CD48, CD52, CD53, CD59, CD63, CD68, CD69, CD7, CD74, CD81, CD83, CD8A, CD9, CD93, CD96, CD99, CDC37, CDC42EP3, CDC42SE2, CDH5, CDKN1C, CEBPD, CEMIP2, CFB, CFD, CFH, CFI, CFL1, CHL1, CHMP1B, CHRDL1, CILP, CITED4, CKB, CLDN1, CLDN15, CLDN5, CLEC14A, CLEC2B, CLEC3B, CLIC3, CLIC4, CLIC5, CLTB, CLU, CNOT6L, COBLL1, COL12A1, COL14A1, COL15A1, COL1A1, COL1A2, COL3A1, COL4A1, COL4A2, COL5A1, COL5A2, COL6A1, COL6A2, COL6A3, COL8A1, COLEC12, COPZ2, CORO1A, COTL1, COX5B, COX7A1, COXFA4, COXFA4L2, CPD, CPE, CPQ, CPXM1, CRABP2, CREM, CRHBP, CRIM1, CRIP1, CRIP2, CRISPLD2, CRYBG1, CST3, CST7, CTHRC1, CTNNAL1, CTNNBIP1, CTNND1, CTSB, CTSF, CTSK, CTSL, CTSS, CTSW, CX3CL1, CXADR, CXCL1, CXCL12, CXCL14, CXCL2, CXCL3, CXCL8, CXCR4, CYB5R3, CYBA, CYBB, CYBRD1, CYGB, CYP1B1, CYP4B1, CYSTM1, CYTIP, CYYR1, DBI, DCLK1, DCN, DDAH2, DDIT4, DDR2, DDX3X, DDX5, DEPP1, DIPK2B, DMKN, DNAJA1, DNAJB1, DOCK9, DPT, DPYSL2, DSC3, DSE, DSG2, DST, DSTN, DUSP2, EBF1, EBF2, ECE1, ECM1, ECM2, ECRG4, ECSCR, EDNRB, EEF1A1, EFEMP1, EFEMP2, EFHD2, EGFL7, EGFR, EGR1, EHD2, EID1, EIF3M, ELF1, ELN, EMCN, EML4, EMP2, ENG, ENO1, ENPP2, EPAS1, EPB41L2, EPHB6, EPHX1, EREG, ERRFI1, ESAM, ESD, ETS1, EVI2B, EZR, F10, F13A1, F2RL3, F3, F8, FABP4, FABP5, FADS3, FAM107A, FAM107B, FAM110C, FAM177A1, FAM241A, FBLN1, FBLN2, FBLN5, FBN1, FCER1G, FCGR2A, FCGR3A, FCN1, FGF1, FGF7, FGFR1, FGL2, FHL1, FILIP1, FILIP1L, FIS1, FKBP1A, FLRT3, FLT1, FMO2, FN1, FNBP1, FNBP1L, FOLR2, FOS, FOSB, FST, FSTL1, FTH1, FTL, FXYD1, FYB1, FYN, FZD4, G0S2, GADD45A, GADD45B, GARRE1, GAS1, GAS6, GFPT2, GIMAP7, GJA1, GLIPR1, GLUL, GMFG, GNAI2, GNG11, GNLY, GPC3, GPIHBP1, GPNMB, GPR171, GPR183, GPSM3, GPX3, GPX4, GREM1, GSN, GSTM3, GSTM5, GZMA, GZMB, GZMH, GZMK, GZMM, H2AJ, HAS1, HBA1, HBA2, HBB, HCFC1R1, HCLS1, HCST, HEG1, HERPUD1, HES1, HES4, HINT1, HIPK2, HLA-A, HLA-B, HLA-C, HLA-DMA, HLA-DPA1, HLA-DPB1, HLA-DQA1, HLA-DQA2, HLA-DQB1, HLA-DRA, HLA-DRB1, HLA-E, HLA-F, HMGB2, HMOX1, HOPX, HP, HSD17B6, HSP90AA1, HSPA1B, HSPA6, HSPB1, HSPB6, HSPG2, HSPH1, HTRA1, HTRA3, HYAL2, ICAM2, ID1, ID2, ID3, ID4, IER2, IER3, IER5, IFI27, IFITM2, IFITM3, IFNGR1, IGF1, IGFBP2, IGFBP3, IGFBP4, IGFBP5, IGFBP6, IGFBP7, IKZF1, IL10RA, IL18, IL1B, IL1R1, IL32, IL33, IL6ST, IL7R, INHBB, INMT, IQGAP2, ISG20, ISLR, ITGA1, ITGA6, ITGB1, ITGB2, ITGB8, ITIH5, ITLN1, ITLN2, ITM2A, ITM2B, JAM2, JUNB, JUND, KANK3, KCTD12, KIAA1217, KIF21A, KIF25, KLF5, KLF6, KLF9, KLK11, KLRB1, KLRD1, KRT18, KRT19, KRT7, KRT8, LAMA2, LAMA4, LAMB1, LAMB2, LAMC1, LAPTM4A, LAPTM5, LARP6, LCP1, LDB2, LEPR, LEPROT, LEPROTL1, LGALS1, LGALS2, LGALS3, LGALS3BP, LGMN, LHFPL6, LIFR, LIMA1, LITAF, LMCD1, LMO3, LPL, LRP1, LRRFIP1, LRRN4CL, LST1, LTB, LTBP3, LTBP4, LUM, LXN, LY6E, LYVE1, LYZ, MAP1B, MAP1LC3A, MARCKS, MAST4, MCAM, MCF2L, MCL1, MEDAG, MEF2C, MEIS2, MET, METRNL, MFAP4, MFAP5, MFGE8, MGARP, MGLL, MGP, MGST1, MGST2, MGST3, MIF, MMP2, MMRN2, MPZL1, MRC1, MRC2, MRPL33, MS4A4A, MS4A6A, MS4A7, MSLN, MSR1, MST1, MT-CO1, MT-CO3, MT-ND4, MT-ND5, MT1A, MT1E, MT1M, MT1X, MT2A, MTUS1, MUC16, MXRA7, MXRA8, MYC, MYCT1, MYH10, MYH9, MYL12A, MYL6, MYL9, MYOC, NAMPT, NBL1, NCOR2, NDN, NEDD9, NEGR1, NENF, NEURL1B, NFIA, NFIB, NFIC, NFIX, NFKBIA, NHERF2, NID1, NKG7, NLRP3, NNMT, NOSTRIN, NOTCH4, NOVA1, NPDC1, NPM1, NR2F1, NR2F2, NR4A1, NR4A2, NRN1, NRP1, NUPR1, OAF, OAZ1, OBSL1, ODC1, OGN, OLFML3, OSR1, OSR2, PABPC1, PALMD, PAMR1, PARD6B, PARP8, PAWR, PBX1, PCDH9, PCOLCE, PCOLCE2, PCYOX1, PDCD4, PDE2A, PDE4B, PDGFRA, PDGFRB, PDGFRL, PDK4, PDLIM1, PDLIM2, PDLIM3, PDLIM5, PDPN, PDZK1IP1, PEBP1, PECAM1, PFKFB3, PFN1, PHACTR1, PHACTR2, PHLDA1, PHLDA2, PHLDB2, PI16, PID1, PIK3IP1, PIK3R3, PKHD1L1, PLA2G2A, PLAAT4, PLAC8, PLAC9, PLAGL1, PLAT, PLAU, PLAUR, PLEK, PLPP1, PLPP3, PLS3, PLTP, PLVAP, PLXDC2, PMAIP1, PML, PMP22, PODN, PODXL, POMP, PPARG, PPFIBP1, PPIB, PPIC, PPP1CB, PPP1R14A, PPP1R15A, PPP1R2, PPP2R5C, PRDM1, PRDX2, PRDX4, PRDX5, PRDX6, PRELP, PRF1, PRG4, PROCR, PRRX1, PRSS23, PRXL2A, PTEN, PTGDS, PTGER3, PTGER4, PTGIS, PTMA, PTN, PTPRB, PTPRC, PTPRF, PTPRM, PTX3, RAC1, RAC2, RAMP2, RAMP3, RAPGEF3, RAPGEF5, RARRES1, RARRES2, RASD1, RASIP1, RBMS3, RBP7, RCN3, RDH10, REL, RESF1, REXO2, RGCC, RGS1, RGS16, RGS2, RGS4, RGS5, RHOB, RHOBTB3, RHOC, RILPL2, RNASE1, RND3, RNF19A, ROBO4, RPL10A, RPL27A, RPL28, RPL3, RPL30, RPL5, RPL7, RPLP2, RPS12, RPS15A, RPS19, RPS2, RPS27, RPS29, RPS3, RPS4Y1, RPS5, RPS6, RPS8, RSPO3, RTN4, RUNX3, S100A10, S100A11, S100A13, S100A16, S100A4, S100A6, S100A9, S1PR1, SAMSN1, SARAF, SASH1, SAT1, SCARA5, SCPEP1, SDC2, SDC4, SEC14L1, SELENBP1, SELENOK, SELENOM, SELENOP, SELENOW, SEMA3B, SEMA3C, SEMA3G, SEMA5A, SEPTIN11, SEPTIN6, SERPINB2, SERPINE1, SERPINF1, SERPING1, SFRP1, SFRP2, SFRP4, SGCE, SGK1, SGMS2, SGO2, SH3BGRL2, SH3BGRL3, SH3D19, SH3GLB1, SHANK3, SLA, SLC16A1, SLC19A2, SLC2A3, SLC38A1, SLC39A8, SLC8A1, SLIT3, SLPI, SMAP2, SMCHD1, SMIM14, SMOC2, SNAI2, SNCG, SOCS2, SOCS3, SOD2, SOD3, SOX17, SOX18, SPARC, SPARCL1, SPATS2L, SPOCK1, SPOCK2, SPON2, SPRY1, SPTBN1, SPTLC2, SRGN, SRP14, SRPX, SRPX2, SRSF7, SSPN, STEAP1, STEAP4, STK17A, STK17B, STK4, STOM, SUCO, SULF1, SVEP1, SYAP1, SYNE2, SYTL3, TACC1, TAMALIN, TCEAL2, TCEAL3, TCEAL4, TCF15, TCF4, TCIM, TFPI, TFPI2, TGFB1, TGFBR2, TGFBR3, TGM1, THBS2, THY1, TIE1, TIMP1, TIMP2, TIMP3, TIMP4, TINAGL1, TIPARP, TJP1, TM4SF1, TM4SF18, TMEM176A, TMEM176B, TMEM204, TMEM59, TMEM88, TMEM98, TMSB10, TMT1A, TNF, TNFAIP3, TNFAIP6, TNFRSF12A, TNFRSF1B, TNFSF14, TNXB, TOR1AIP2, TPD52L1, TPM1, TPM2, TPM3, TPM4, TPPP3, TPT1, TSC22D1, TSC22D3, TSHZ2, TSPAN13, TSPAN4, TSPAN6, TSTD1, TUBA1B, TUBA1C, TUBA4A, TXNIP, TXNRD1, TYROBP, UACA, UAP1, UBALD2, UGDH, UGP2, UPK3B, UPP1, USP53, UTRN, VAMP5, VAMP8, VCAM1, VEGFB, VGLL3, VIM, VIPR2, VKORC1, VWF, WIPF1, WNK1, WNT11, XAF1, XCL1, XCL2, YPEL5, YWHAZ, ZBTB20, ZC3HAV1, ZFAND5, ZFP36, ZFP36L1, ZFP36L2, ZNF331

Column: 42003_2023_Article_5011.pdf-3-SRGN
Genes (20): A2M, BTNL9, CALB2, CAVIN2, CD36, CLDN1, CLDN5, COL8A1, EPAS1, FABP4, FABP5, KRT18, KRT19, KRT8, MSLN, RBP7, TFPI2, TM4SF1, UPK3B, VWF
